Paper: PMC9420614
Source: Rummagene, which extracts columns of genes from supplementary tables. Genes are given as human symbols even where the study used another organism, and not in the table's order.

Column: ACP2022-4846336.nxml--Gene_symbol
Caption: differentially expressed genes between BEAS-2B cells stimulated with UV-inactivated RSV and RSV-infected BEAS-2B cells (**Table 1**)  There were top 20 differentially expressed genes (|log2 (FC)| >2.5 and adjusted p < 0.05) between BEAS-2B cells stimulated with UV-inactivated RSV and RSV-infected BEAS-2B cellsHSPA6ATF3CXCL8FOSBNR4A1NR4A3SIK1GEMDNAJB1FOSCXCL1HSPA1BNEDD9MAFFTNFAIP3SNAI1IL6NR4A2HEY1JUNB
Genes (20): ATF3, CXCL1, CXCL8, DNAJB1, FOS, FOSB, GEM, HEY1, HSPA1B, HSPA6, IL6, JUNB, MAFF, NEDD9, NR4A1, NR4A2, NR4A3, SIK1, SNAI1, TNFAIP3
